Paper: PMC12279554
Gene lists read by software from the paper's tables and supplementary files (Rummagene). Names were converted to human gene symbols, whatever the organism studied; row order is not kept.

Column: SYB2-19-e70027.nxml-TABLE_4-Gene
Genes (9): COL10A1 COL17A1 COL1A1 FN1 LAMA3 LAMB3 LAMC2 MUC17 MUC4
